Gene lists read by software from the paper's tables and supplementary files (Rummagene). Names were converted to human gene symbols, whatever the organism studied; row order is not kept.

Genes (15): WRN, RAD50, MDM2, AGAP2, ADAM12, MAP3K6, RAD9A, ITGA9, MYOD1, GAB1, IKBKE, GGA1, NCOA6, ESR2, AKT1
Column: msb200827-s4.xls-Sheet1-Supplementary_Table_S2_The_ranks_and_percentages_of_novel_breast_cancer_susceptibility_genes_in_genome-wide_ab_initio_prioritization
Caption: Supplementary Table S2

Genes (8): H2AX, MNAT1, KPNA6, EMSY, VCP, BRCC3, JUNB, SMC1A
Column: msb200827-s7.xls-Sheet1-Supplementary_Table_S6_Significant_genes_and_gene_pairs_detected_in_top_100_breast_cancer_related_genes_by_MARSMotif
Caption: Supplementary Table S6

Genes (15): TP53, RB1CC1, BRCA1, PIK3CA, PPM1D, CASP8, RAD51, BRCA2, STK11, NCOA3, ATM, PTEN, BARD1, CHEK2, AR
Column: msb200827.nxml--Known_disease_gene
Caption: 10 out of these 16 genes ranked in top 300 of the ranked genome (**Table I**)  The ranks and percentages of known breast cancer susceptibility genes in genome-wide ab initio prioritizationBRCA1ARATMCHEK2BRCA2STK11RAD51PTENBARD1TP53RB1CC1NCOA3PIK3CAPPM1DCASP8TGF1

Paper: PMC2424293
